Paper: PMC9287684
Gene lists read by software from the paper's tables and supplementary files (Rummagene). Names were converted to human gene symbols, whatever the organism studied; row order is not kept.

Column: mmc2.xlsx-Table_S1-Table_S1_List_of_genes_used_in_this_study_related_to_Figures_1-3
Caption: linear regression line (blue) and 95% confidence interval (gray shaded) are shown. See also **Table S1**  Table S1. List of genes used in this study, related to Figures 1, 2, and 3
Genes (647): AASS ABRACL ACAT2 ACO2 ACP3 ACTA1 ACTB ACTC1 ADCK5 AHSA1 AIG1 AIPL1 AKR1C3 ALAD AMHR2 ANKRD37 ANP32B ANXA2 ANXA3 ANXA4 ANXA5 ANXA6 ANXA7 AP2M1 APOA2 APOC1 APRT APTX ARGFX ARHGAP28 ARL4D ARPP19 ARRB1 ASH2L ASIC2 ASRGL1 ATG12 ATP1A2 ATP1B2 ATP2B1 ATP5F1E ATP5MC1 ATP5MJ ATP6V1F AURKC B2M BAMBI BBIP1 BECN2 BEX1 BEX3 BIK BMP15 BOLA3 BRDT BST2 BZW1 C14orf119 C15orf61 C19orf33 C1D C21orf91 C9orf85 CA2 CA4 CALCOCO2 CALD1 CAP2 CAPN1 CAPZA2 CBR3 CBS CCDC167 CCNA1 CCNB1 CCNE1 CCNK CD177 CD200 CD24 CD52 CD59 CD63 CD82 CDC42 CDKN2AIP CEP63 CHEK2 CHODL CHURC1 CIAO2B CIB1 CISD1 CLDND1 CLIC1 CLP1 CLPP CLU CMC2 CNDP2 CNMD CNN2 CNPY1 CNPY2 CNRIP1 CNTNAP2 COMMD1 COPG1 COPS6 COQ10B COX17 COX20 COX7B COX7B2 CPLX3 CPPED1 CRABP1 CRABP2 CREM CRX CRYM CST1 CST4 CTR9 CTSB CTSV CWC25 CXADR CYB5B CYCS CYSTM1 DAZAP2 DCTN3 DDIAS DDIT3 DDX21 DDX3X DDX5 DDX6 DEPTOR DHRS7B DHX8 DLL3 DMAC1 DMKN DNAJA1 DNAJB1 DNAJC15 DNAL1 DNMT3L DPH3 DPPA3 DPPA5 DPRX DUSP12 DUSP6 DUXA DYNLRB1 EDEM2 EFEMP2 EIF1 EIF1AD EIF1B EIF3K EIF5 EIF5A2 ELF3 ELOA ELOC EMP3 ENO1 ENO3 ETFB ETFRF1 F11R FABP5 FABP7 FAM114A2 FAM204A FAM222A FAM32A FAM53C FDFT1 FDPS FGF13 FKBP3 FOLR1 FOXN2 FOXR1 FRG2C FRS2 FXYD5 GABARAPL2 GALM GAPDH GDF9 GJA1 GLUD1 GMPPA GNB3 GNG10 GNG2 GOT1 GPATCH11 GPBAR1 GPR155 GPR160 GPX3 GRAMD1C GRAMD2A GSTA1 GSTO1 GSTP1 GTF2A2 H1-1 H2AZ1 H2BC11 H2BC12 H2BC18 H2BC9 HADHA HAUS1 HDAC1 HERC5 HESX1 HHAT HIGD2A HIKESHI HIPK3 HLA-C HLA-DQB1 HMBS HMGCS1 HMGN3 HMMR HNRNPA3 HNRNPCL1 HNRNPCL2 HPF1 HSPA2 HSPB1 HSPD1 ID3 IDH1 IDH3A IER3 IFITM1 IFITM2 IFITM3 IFT43 IL17B ITGA5 KBTBD8 KDM4E KGD4 KHDC1 KHDC1L KHDC3L KLF17 KLF6 KLK10 KLK11 KPNA1 KPNA2 KRT18 KRT8 L1TD1 LAMTOR1 LAMTOR5 LDHA LDHB LEFTY1 LEFTY2 LEUTX LGALS1 LIAS LLPH LSM6 LUZP1 M6PR MAD2L1BP MAGOH MAK MAP1B MAP1LC3C MATR3 MB MBD3L2 MBD3L5 MED31 MED6 MED7 MED8 MEIKIN METTL5 MFAP1 MFN1 MFSD2A MGST1 MIF MKRN1 MLLT11 MOB1B MOCS2 MPDU1 MPV17L2 MRPL11 MRPL22 MRPL28 MRPL40 MRPL53 MRPS17 MRPS18C MSH2 MT1F MT1G MT1H MT2A MTFP1 MTHFD1 MVD MYB MYL12A MYL6 MYL6B NANOGNB NANOGP8 NCBP2 NCR3 NDN NDRG2 NDUFA1 NDUFA8 NDUFAF3 NDUFB3 NDUFB4 NDUFS6 NDUFV2 NECAP2 NEU1 NFYA NGDN NGFR NHS NKIRAS1 NLRP11 NNAT NODAL NOP10 NQO1 NRBF2 NREP NRSN2 NSA2 NTPCR NUCLEOLIN NUSAP1 OCIAD2 OOEP OOSP2 OSBPL6 OSER1 OTX2 PAICS PAM16 PAPOLA PARK7 PCBP4 PCOLCE PCP4L1 PDCL3 PDLIM7 PEBP1 PEF1 PERP PFDN2 PFDN5 PGK1 PHACTR2 PHGDH PHYHD1 PIGP PIM1 PKM PLAAT3 PLIN3 PLOD1 PLS3 PMAIP1 PNPLA3 PNRC1 POLE3 POLR2B POLR2F POLR2G POMP POU5F1 POU5F1B PPIB PPIC PPM1N PPP1R11 PPP1R15A PRAMEF1 PRAMEF12 PRAMEF2 PRAMEF6 PRAMEF7 PRAMEF9 PRODH PRR13 PRR23E PSAT1 PSMA1 PSMB5 PSMD8 PTMA PTN PTP4A1 PTPRZ1 PTS PTTG1 RAB17 RAB38 RABIF RALA RANGRF RAP1B RASSF1 RBBP6 RBM24 RBM8A RBX1 RDH11 REEP5 REEP6 RFPL1 RFPL4A RFPL4AL1 RHOC RNF138 RNF168 RNF4 RPF2 RPL17 RPL21 RPL23 RPL24 RPL31 RPL34 RPL36 RPL36AL RPL39 RPL39L RPL41 RPL6 RPL7 RPL9 RPP30 RPS13 RPS18 RPS26 RPS27A RPS27L RPS29 RPS7 RSKR RTKN RTL8B RUVBL1 S100A10 S100A13 SAP18 SAPCD1 SAR1A SAR1B SBNO1 SCD SCML1 SDC4 SEC11C SEC22A SEC22B SELENOW SERPINB9 SERPINE2 SERPINF1 SERPINH1 SERTAD1 SERTAD3 SET SGK1 SH3BGRL3 SHC4 SIAH1 SIKE1 SIRT1 SKA2 SLC25A11 SLC25A4 SLC25A48 SLC25A5 SLC26A6 SLC2A3 SLC34A2 SLC35F2 SLC7A3 SNAI1 SNCA SNRNP27 SNRPD2 SNU13 SNX17 SOBP SOX15 SPARC SPCS3 SPINK2 SPRYD7 SPTSSA SRP54 SRSF8 STK26 STMN1 SULF1 SULT1A3 SUPT4H1 SVBP SYNGR2 TAF13 TAF7 TAGLN2 TBPL1 TCEAL4 TCEAL8 TCL1A TCN2 TDG TFB2M THAP1 THRB THY1 TIMM10 TIMM17A TIMP1 TIPIN TKT TLE2 TLL2 TMEM106C TMEM120A TMEM179B TMEM192 TMEM38B TMEM63A TMEM88 TMEM92 TMSB10 TNNI1 TNNT1 TOP1 TOX2 TP53I11 TPGS2 TPI1 TPRKB TPRX1 TPT1 TRIM43 TRIM48 TRIM49B TRIM51 TRIM54 TRIM60 TRIM61 TRIP10 TROAP TSG101 TSLIG1 TSLIG2 TSPAN3 TSPAN9 TUBA1A TUBA1B TUBB TUBB2B TUBB8 TULP1 TXN TXNDC12 UBASH3B UBE2C UBE2L3 UBE2T UCP2 UGT3A1 UQCC2 UQCR10 UQCR11 UQCRB UQCRC2 UQCRH USP29 VCP VMA12 VMO1 VPREB3 VPS25 VSNL1 WEE2 WFDC2 YIF1B YPEL2 YPEL5 YRDC ZBTB10 ZDHHC12 ZFAND2A ZFAND5 ZIM3 ZMAT5 ZNF101 ZNF106 ZNF280A ZNF296 ZNF408 ZNF506 ZNF578 ZNF586 ZNF593 ZNF596 ZNF675 ZNF679 ZNF716 ZNF728 ZNF735 ZNF736 ZNF823 ZNF844 ZNF845 ZNF878 ZNF92 ZNF98 ZP2 ZP3 ZSCAN4 ZSCAN5C

Column: mmc4.xlsx-Table_S3-Table_S3_List_of_marker_genes_in_each_cluster_related_to_Figure_3
Caption: similar profile with the non-induced cluster (Figure S3A). The majority of the iBM-cluster-specific genes (**Table S3**)  Table S3. List of marker genes in each cluster, related to Figure 3
Genes (950): ABCC5 ABHD12B ABHD5 ACACA ACAP2 ACP1 ACTA1 ACTR6 ADI1 ADM ADPGK AEN AFG2A AFMID AGPAT2 AHCTF1 AIRE AKAP17A AKAP8 AKAP8L AKTIP ALG13 ALKBH1 ALPG ALPP ALYREF ANK3 ANKHD1 ANKRD37 ANXA1 ANXA2 AP1S1 API5 APOE AQP3 ARC ARF3 ARF4 ARGLU1 ARHGEF7 ARL4D ARL6IP1 ARPP19 ASCL2 ASMTL ASNS ASRGL1 ATAD2 ATF3 ATF4 ATF5 ATF7IP2 ATG101 ATG12 ATG14 ATG3 ATP11A ATP1B2 ATP5F1B ATP9B AURKB AVPI1 B3GNT2 BACH1 BAMBI BASP1 BBC3 BCAS2 BCAT1 BDP1 BHMT BICD1 BIK BLOC1S2 BNIP2 BNIP3 BRD2 BRIX1 BTG1 BUD23 BUD31 BZW1 BZW2 C12orf57 C1orf52 C21orf91 C2CD4B C3 C6orf132 C8orf33 CA2 CA8 CACNA2D3 CALB1 CALM1 CAPN12 CCDC12 CCDC47 CCDC59 CCK CCNA1 CCNA2 CCND1 CCNE1 CCNI CCNK CCNQ CCNT1 CCSAP CD81 CD9 CDC20 CDC23 CDC25B CDC40 CDK2AP2 CDKN1A CDKN1C CDV3 CENPW CEP85L CFAP20 CFAP95 CHAC1 CHCHD2 CHCHD7 CHD2 CHMP5 CHORDC1 CHST2 CITED2 CLK1 CLK3 CLK4 CLU CNIH4 CNNM4 CNTNAP2 COG3 COX6A1 COX6C CPHXL CRABP2 CRIPT CRLF1 CRYM CS CSNK1A1 CSNK2A2 CSRP2 CST1 CSTF3 CTBP2 CTH CTNNBL1 CTR9 CUL1 CUL2 CUL4A CWC15 CYB5A CYCS D2HGDH DAB2 DBR1 DCAF13 DCAF16 DCPH1 DCX DDA1 DDIT3 DDIT4 DDT DDX1 DDX10 DDX21 DDX24 DDX27 DDX39A DDX3X DDX5 DEF8 DEK DENR DHX8 DIO2 DIS3 DLG1 DLL3 DNAJA1 DNAJB1 DND1 DNMT3L DNTTIP2 DOHH DPM1 DPPA3 DPRX DSCC1 DUSP12 DUSP6 DUT DUXA DYNC1LI1 DYNC2H1 DYNLL2 EBNA1BP2 EFCAB14 EGLN3 EGR1 EIF1 EIF1AD EIF2B2 EIF2S1 EIF3H EIF3J EIF4A3 EIF4G2 EIF5 EIF5A2 EIF5B ELAVL3 ELOA ELOC ELOF1 ENTREP1 EPC1 EPS15 EPS15L1 ESRP1 EXOSC10 EZR F11R F3 FA2H FADS3 FAM32A FAM90A1 FAR1 FAU FBXL12 FBXO5 FBXO6 FDFT1 FERMT2 FGF13 FGFBP3 FGFR1 FGFR3 FN1 FNBP4 FRAT2 FRG2C FTL FUS GABPA GADD45A GADD45B GAL GAR1 GATA3 GBE1 GCH1 GDF15 GDF3 GFER GFPT2 GHITM GLUD1 GLUL GNG11 GNL2 GNRH1 GPBP1 GPN3 GRPEL1 GRPEL2 GSC GSTP1 GTF2A1 GTF2A2 GTF2B GTF2F1 GTF2F2 GTF2H2 GTF2I GTPBP4 H1-0 H1-10 H2AC25 H2AC6 H2AZ1 H2BC11 H2BC9 H3Y1 HAPSTR1 HAS2 HBA1 HBA2 HBS1L HCCS HDLBP HERPUD1 HES4 HES6 HESX1 HEXIM1 HHLA1 HIPK3 HJV HK2 HLA-A HLA-DRB1 HMGB2 HMGN2 HNRNPAB HNRNPCL1 HNRNPCL2 HNRNPCL3 HNRNPF HNRNPU HSP90AA1 HSPA1A HSPA1B HSPA2 HSPA5 HSPA8 HSPH1 HUS1 HYCC1 ID2 ID3 ID4 IDI1 IER2 IER3 IFRD1 IGDCC3 IGF2BP3 IGFBP2 IL11 ILF2 IMP3 IMP4 IMPDH1 ING1 INO80C INPP5F INSIG1 INTS4 JADE1 JMJD6 JPH3 JUND KDM4E KDM4F KDM5A KDM5B KGD4 KHDC1 KHDC1L KHDC4 KHSRP KIAA1191 KIAA1210 KIF20B KIN KITLG KLF13 KLF17 KLF3 KLHL15 KLHL18 KMT2C KPNA2 KPTN KRT18 KRT8 LACC1 LAMA4 LAMTOR3 LARP6 LAS1L LBH LEFTY1 LEUTX LGALS3 LGMN LIN7C LLPH LMNA LSG1 LUC7L3 LYAR LYPLA1 MAD2L1BP MAFB MAGOH MAK16 MAP1LC3B MAP4K3 MAPRE1 MARCKS MAT2A MBD3L2 MBD3L2B MBD3L3 MBD3L5 MBIP MCL1 MED10 MED15 MED19 MED29 MED31 MED6 METRNL MFN1 MIB2 MINDY2 MKNK2 MKRN1 MMADHC MORC4 MOSPD1 MPHOSPH10 MPHOSPH8 MRPL18 MRPL20 MRPL40 MRPL55 MRPL57 MRPS18C MRPS22 MRPS23 MRPS25 MRS2 MSL2 MT1G MT1X MTHFD2 MYC MYCL NAF1 NANS NARF NCBP2 NCBP2AS2 NCOA3 NDFIP1 NDUFA9 NDUFAF4 NEFH NEFM NEK2 NFATC1 NFKBIA NFKBIB NFYA NGDN NGFR NHP2 NIFK NIP7 NLGN4X NMB NMT2 NNAT NOAZFP NOC2L NOC3L NOL11 NOL4L NOLC1 NOM1 NOPCHAP1 NPTX2 NQO1 NR2C1 NR2F6 NR6A1 NRARP NRAS NRBF2 NSD1 NUCKS1 NUDT10 NUDT15 NUDT4 NUFIP1 NUP42 NUP54 NUP93 NUSAP1 NXF1 NXN OAT ODC1 ODF2L OLFM1 OLFML3 OR10G3 OR2AT4 ORC6 OVOL1 PABPN1 PAIP1 PAIP2 PANX1 PAPOLA PCDH9 PCF11 PCGF3 PCMT1 PCSK9 PDCD2L PDCL3 PDLIM1 PDLIM5 PDSS1 PEG10 PFDN1 PFDN2 PFKFB3 PFKP PFN1 PGM2 PHC1 PHF14 PHLDA2 PIM1 PIM3 PIN4 PITHD1 PKN2 PLAAT3 PLEC PLEKHB2 PLIN2 PLK2 PMAIP1 PMPCA PNN PNO1 PNP PNRC1 PNRC2 PODXL POLDIP3 POLR1F POLR1H POLR2A POLR2B POLR2C POLR2K POLR2L POLR3G POLR3K PPFIBP1 PPP1CC PPP1R14A PPP1R15A PPP1R3B PPTC7 PRAMEF1 PRAMEF11 PRAMEF12 PRAMEF13 PRAMEF14 PRAMEF15 PRAMEF2 PRAMEF20 PRAMEF4 PRAMEF5 PRAMEF6 PRAMEF8 PRAMEF9 PRDX6 PRKAA1 PRKAB2 PRKD2 PRPF18 PRPF31 PRPF38A PRPF40A PRPH PRPSAP1 PRR13 PSIP1 PSMC4 PSMD8 PTAR1 PTGR1 PTMS PTP4A1 PTP4A3 PTPRK PTPRZ1 PUF60 PUM3 PWP1 QTRT2 RAB11FIP1 RAB2A RAB3GAP1 RAMAC RAP2A RARRES2 RASD1 RBBP6 RBM25 RBM28 RBM39 RBM48 RBM7 RBM8A RBMX RCL1 RCOR1 RESF1 RFK RFPL1 RFPL2 RFPL3 RFPL4A RFPL4AL1 RFPL4B RFWD3 RGS16 RGS2 RHOBTB1 RIF1 RIMKLB RIOK1 RIOK2 RIT2 RLIM RMND1 RNASEH1 RND3 RNF114 RNF121 RNF138 RNF168 RNF38 RNF4 RPF1 RPF2 RPL22L1 RPP30 RPS27L RPS29 RRAD RRM2 RRN3 RRP7A RRP9 RSL1D1 RSRC2 RSRP1 RTF2 RYBP RYK S100A10 S100A11 S100A13 S100A14 S100A16 S100A4 S100A6 SACK1D SAFB2 SALL3 SAMD8 SAP18 SAP30BP SAR1A SAT1 SBDS SBNO1 SCAPER SCGB3A2 SCNM1 SDCBP SDE2 SEC61A1 SEC61G SEC63 SELENOK SELENOS SEMA6A SERINC1 SERINC5 SERPINE2 SERTAD1 SF1 SF3B4 SF3B6 SFN SFPQ SFRP1 SFRP2 SGCG SGK1 SH3BP4 SHC1 SHISA5 SIAH1 SIKE1 SIN3A SIN3B SIRT1 SKA1 SKA3 SKIL SKP1 SLAIN1 SLC16A3 SLC2A1 SLC2A3 SLC34A2 SLC3A2 SLC66A2 SLC6A3 SLC6A6 SLC6A8 SLC7A5 SLC7A6OS SLX9 SMG6 SNAI1 SNAP47 SNAPC2 SNAPC3 SNCG SNIP1 SNRNP70 SNRPB2 SNU13 SNUPN SNW1 SNX8 SOX18 SOX2 SOX4 SOX9 SPAG1 SPATA33 SPHK1 SPTAN1 SPTSSA SPTY2D1 SQSTM1 SREK1 SRP14 SRP19 SRPK3 SRRM2 SRRT SRSF11 SRSF5 SRSF7 SRSF8 SSB STAM STIL STMN2 SUCLA2 SUMO1 SUPT6H SUSD2 SYAP1 SYF2 SYT1 SYT14 TAF13 TAF4B TAF9 TAGLN TAGLN2 TBCB TBPL1 TC2N TCEA1 TCP1 TEAD4 TENT5B TENT5C TERF2IP TES TFAM TFAP2C TFB1M TFB2M TFIP11 TFRC TGS1 THEM4 THOC3 THY1 TIMCC TIMM10B TIMM22 TIMM50 TIMM8A TIMP3 TIPARP TIPIN TLE4 TMCO1 TMED7 TMEM126A TMEM126B TMEM167A TMEM185A TMEM33 TMEM41B TMEM64 TMPO TMSB10 TMX2 TNFSF9 TOMM40 TOMM7 TOP1 TOPORS TOR1B TOX4 TPI1 TPM3 TPRX1 TRA2B TRAPPC6B TRIB2 TRIB3 TRIM23 TRIM24 TRIM28 TRIM36 TRIM43 TRIM43B TRIM48 TRIM49 TRIM49B TRIM49C TRIM51 TRIM64B TRIML2 TRMT10C TRMT6 TRNT1 TSLIG2 TUBA1A TUBA1C TUBB2A TUBB2B TUBB4B U2AF2 U2SURP UAP1L1 UBB UBC UBE2C UBE2S UBXN7 UCKL1 UFM1 UGP2 UHMK1 UHRF2 UPP1 UQCC4 UROD USP38 USP44 USP7 UTF1 UTP11 UTP14A UTP6 VCF1 VCL VCP VGF VMA21 VMA22 VRTN WARS1 WBP11 WDR3 WDR36 WDR43 WDR45B WDR47 WDR5 WDR75 WSB1 WTAP YBX1 YKT6 YME1L1 YPEL5 YRDC YTHDC1 YTHDF3 YY1 ZAR1 ZBED11 ZBTB10 ZBTB11 ZBTB24 ZC3H15 ZCCHC8 ZFAND5 ZFC3H1 ZFP28 ZFP36L1 ZFP42 ZIC2 ZMAT5 ZNF207 ZNF217 ZNF296 ZNF354A ZNF394 ZNF408 ZNF486 ZNF512B ZNF574 ZNF596 ZNF600 ZNF605 ZNF622 ZNF644 ZNF667 ZNF679 ZNF682 ZNF721 ZNF738 ZNF791 ZNF90 ZNF92 ZNHIT6 ZNRD2 ZRANB2 ZSCAN2 ZSCAN4 ZSCAN5B ZSCAN5C ZWINT

Column: mmc5.xlsx-Table_S4-Table_S4_List_of_differentially_expressed_genes_along_the_pseudotime_q_1e-100_from_intermediate_to_iBM_transition_related_to_Figure_3
Caption: of pluripotency marker genes, such as SOX2 and NANOG, decreased (Figures 3C and S3E; **Table S4**)  Table S4. List of differentially expressed genes along the pseudotime (q < 1e−100) from intermediate to iBM transition, related to Figure 3
Genes (641): ABCC5 ABHD3 ACAP2 ACVR2B ADAR ADNP ADPGK AEN AFMID AGO2 AGPAT5 AGTRAP AHCTF1 AHCYL1 AIMP2 AIRE AKAP17A AKAP8L AKTIP ALG13 ALKBH1 ALPG ALPP ALYREF ANKHD1 ANKRD37 ANXA2 AQP3 ARHGEF7 ARID1A ARL4D ARL6IP1 ART3 ASCL2 ASMTL ATAD2 ATAT1 ATF3 ATG14 ATP1B2 ATP9B ATXN1L B3GNT2 BHMT BIK BNIP2 BNIP3 BOD1 BORA BRD3 BTAF1 BTG1 BUD31 C1GALT1 C3 C6orf132 C8orf33 CA2 CA8 CAPN12 CCDC12 CCDC25 CCDC85B CCK CCNA1 CCNA2 CCND1 CCNE1 CCNK CCNQ CCNT1 CCNT2 CCNYL1 CCSAP CD59 CDC20 CDC23 CDC25B CDCA7 CDCA7L CDKN1A CDKN1C CDKN3 CECR2 CEP85L CHAF1A CHD2 CHD7 CHLSN CKAP4 CLK1 CLK3 CLK4 CLP1 CMAS CNNM4 COG3 COPRS CPHXL CREB1 CRIPT CRIPTO CRK CS CSNK1G2 CTH CTNNBL1 CTR9 CTXN1 CUL1 CUL4A CWF19L2 CXXC5 DAB2 DAGLB DBR1 DCP1A DDA1 DDIAS DDIT3 DDX10 DDX43 DHCR7 DHDDS DHX8 DIS3 DLG1 DLK2 DNAAF2 DND1 DNMT3A DNMT3B DPPA3 DPRX DSCC1 DSG2 DUSP12 DUSP6 DUX4 DUXA DYNC2H1 DYNLL2 EFCAB14 EIF1AD EIF2AK1 EIF2AK4 EIF2B2 EIF3H EIF4A3 EIF5A2 ELOA ELOVL6 ENTREP1 EPS15 EPS15L1 ERBB2 ESRP1 ETV4 EXOSC10 FADS1 FAR1 FBXL12 FBXO6 FBXW7 FGF2 FGFR1 FGFR3 FN1 FOXH1 FOXR1 FRAT2 FRG2C FSD1L GABPA GABRB3 GADD45B GATAD1 GBE1 GCHFR GEN1 GFPT2 GLUL GNG4 GNRH1 GPM6B GPN1 GRPEL2 GSC GSKIP GTF2A2 GTF2F1 GULP1 H2BC11 H2BC9 H3Y1 HAPSTR1 HBA1 HBA2 HBS1L HDGFL3 HERPUD1 HEXIM1 HIP1 HIPK3 HJV HK2 HNRNPCL1 HNRNPCL2 HNRNPCL3 HNRNPF HSPA1A HSPA1B HSPA2 HUS1 HYAL2 ID2 ID3 ID4 IFRD1 IGDCC3 IGF2BP3 IL11 IMPA2 IMPDH1 INO80C INTS4 ISCA2 ISY1 ITGA6 JARID2 JMJD1C JMJD6 JPH3 KDM4E KDM4F KHDC1 KHDC1L KHDC4 KIAA0040 KIAA1210 KIDINS220 KIF21A KIF2A KITLG KLF17 KLHL15 KLHL23 KMT2C KMT5A KPNA2 KPTN KRT19 LACC1 LAMA4 LAMTOR3 LARP1 LBH LEUTX LGALS3 LGMN LIN28B LIN7C LMNA LSM10 LTAP1 MACF1 MAD2L1BP MAGEA11 MAGEF1 MAL2 MAP4K3 MARCHF5 MARCHF8 MARCKS MBD3L2 MBD3L2B MBD3L3 MBD3L5 MBIP MCM9 MED15 MED26 MED6 METRNL MFN1 MFSD11 MFSD2A MIB2 MID1IP1 MMADHC MORC4 MPHOSPH8 MPST MRPS22 MRPS6 MSL2 MSMO1 MTA2 MTX3 MYC MYO5A NAF1 NANOG NCOA3 NEFH NEFM NEK2 NES NFE2L3 NFKBIB NFYA NGDN NIFK NLGN4X NLN NME3 NMT2 NOAZFP NPTX2 NQO1 NR2C1 NR2F6 NRARP NRDE2 NSD3 NT5C NUDT10 NUDT4 NUFIP1 NUP42 NUSAP1 NXF1 OAT OAZ2 ODC1 ODF2L OLFM1 OR10G3 OVOL1 PABPN1 PAK1 PAK2 PANX1 PBX1 PCDH9 PCF11 PCGF1 PCGF3 PCSK9 PDCD2L PDCL3 PDE12 PDSS1 PEX3 PFKFB3 PHIP PHLDA2 PIM1 PIM3 PNN PNP PNRC1 POC5 PODXL POLDIP3 POLR1E POLR3K PPFIBP1 PPP1R15A PPTC7 PRAMEF1 PRAMEF11 PRAMEF12 PRAMEF13 PRAMEF14 PRAMEF15 PRAMEF2 PRAMEF20 PRAMEF4 PRAMEF5 PRAMEF6 PRAMEF8 PRAMEF9 PRDM2 PRKAA1 PRKD2 PRPF18 PRSS8 PRXL2A PSIP1 PSMD9 PSMG4 PTP4A1 PTP4A3 PTPRZ1 PYCR1 QSER1 QTRT2 RAB10 RAB11FIP1 RAB3GAP1 RABL6 RAI14 RANBP17 RAP2A RBM19 RBM27 RBM47 RBM48 RBPMS2 RCL1 RCN1 RESF1 RFK RFPL1 RFPL2 RFPL3 RFPL4A RFPL4AL1 RFPL4B RFWD3 RHOBTB1 RIT1 RIT2 RLIM RMI2 RMND1 RND3 RNF121 RNF125 RNF138 RNF38 RNF4 RNGTT RPF1 RRAD RRAGB RRN3 RSRP1 RYK SAMD8 SAP18 SAT1 SBDS SBNO1 SCAF4 SCAPER SCNM1 SDE2 SDF2L1 SEC61A1 SEMA6A SERINC1 SERTAD1 SESN2 SF3B6 SFRP1 SGCG SGK1 SH3BP4 SIAH1 SIN3A SIN3B SIRAL2 SIRT1 SIRT7 SKA1 SLAIN1 SLC29A1 SLC2A3 SLC33A2 SLC34A2 SLC35F2 SLC38A1 SLC39A14 SLC6A8 SLC7A6OS SMC6 SMCO4 SMG6 SMIM19 SNAI1 SNAPC2 SNAPC3 SNIP1 SNUPN SOX15 SOX18 SOX2 SOX9 SP1 SPAG1 SPATA33 SPATC1L SPATS2L SPINT1 SPTY2D1 SQLE SRRT SSH2 ST3GAL1 STAM STIL SUSD2 SWI5 SYNJ1 SYT14 SZT2 TAF13 TAF4B TBC1D15 TBC1D23 TC2N TCF4 TCF7L1 TDG TEFM TENT5B TENT5C TERF2IP TESK2 TET1 TEX14 TFAP2C TFB1M TFB2M TFIP11 TFRC THOC5 TIPARP TIPIN TLCD1 TLE4 TMED7 TMEM126A TMEM167B TMEM185A TMEM223 TMEM97 TNFRSF12A TNRC6B TOLLIP TOR1B TOX4 TPRX1 TRAF4 TRAPPC6B TRIM23 TRIM24 TRIM36 TRIM43 TRIM43B TRIM48 TRIM49 TRIM49B TRIM49C TRIM51 TRIM71 TRNT1 TSLIG2 TTLL5 TYW1 TYW1B UBC UBE2C UBE2H UBE2R2 UBE2V2 UBR1 UBTF UCKL1 UHMK1 UHRF2 USP15 USP22 USP38 USP44 USP7 USPL1 UTP6 VCAN VCL VGF VMA22 VRTN WASF2 WDR33 WDR36 WDR45B WDR47 WDR70 WNK1 XBP1 YEATS4 YKT6 YPEL5 YRDC YTHDC1 YTHDF3 ZAR1 ZBTB10 ZBTB11 ZBTB24 ZBTB44 ZCCHC8 ZFAND5 ZFC3H1 ZFP28 ZFP36L2 ZFYVE1 ZIC2 ZKSCAN8 ZMAT5 ZNF136 ZNF217 ZNF263 ZNF267 ZNF280A ZNF296 ZNF354A ZNF394 ZNF408 ZNF462 ZNF512B ZNF574 ZNF596 ZNF622 ZNF638 ZNF654 ZNF667 ZNF679 ZNF770 ZNF841 ZNF92 ZNHIT6 ZNRF1 ZRSR2 ZSCAN10 ZSCAN4 ZSCAN5B ZSCAN5C
